Source: Rummagene, which extracts columns of genes from supplementary tables. Genes are given as human symbols even where the study used another organism, and not in the table's order.

Genes (11): CDH15 H3C14 H4C14 JUN MDM2 PSMD12 PTGS2 RAC1 RACGAP1 RHOA VIM
Column: 41598_2017_18757_MOESM7_ESM.xlsx-Spinal_Cord-DE_Wnt_Pathway_Members_6hpi
Caption: Supplemental Table S6

Genes (32): ARRB1 BRAF CCDC88C CDH2 CDH4 CTNNB1 EIF4E FLNA FRZB FZD2 FZD8 GNB3 GNG11 H2AX H4C14 HNF4A MDM2 NRCAM PCK2 PLCB3 PRKCD PRKG1 PRKG2 PSMD12 PTGS2 RAC1 RSPO2 SFRP1 SFRP2 VIM WNT10A WNT3
Column: 41598_2017_18757_MOESM7_ESM.xlsx-Spinal_Cord-DE_Wnt_Pathway_Members_1dpi
Caption: Supplemental Table S6

Genes (31): ANKRD6 AXIN1 CDH15 CDH23 EIF4E FZD3 GPC5 H2AX H4C14 JUN LDLR MAP3K9 MDM2 MOV10 PIK3CG PLCG1 PLCG2 PPP2R5D PPP3R1 PRKCQ PRKD1 PSMB2 PSMD12 PTGS2 RAC1 RHOA RUNX2 SDC2 TERT UBE2D2 WNT10A
Column: 41598_2017_18757_MOESM7_ESM.xlsx-Spinal_Cord-DE_Wnt_Pathway_Members_3dpi
Caption: Supplemental Table S6

Genes (29): BIRC5 CDH1 CDH15 CDH23 CDH4 H2AX H2BC26 H3C14 JUN MDM2 MUSK PCK2 PIK3CG PLCG1 PLCG2 PPP2R5D PRKCD PRKCQ PSMB2 PSMD12 PSMD7 PTGS2 RAC1 RACGAP1 RHOA RUNX2 SDC2 SFRP1 TERT
Column: 41598_2017_18757_MOESM7_ESM.xlsx-Spinal_Cord-DE_Wnt_Pathway_Members_1wpi
Caption: Supplemental Table S6

Genes (27): BIRC5 CDH1 CDH23 H2AX H2BC26 JUN MAP3K9 MDM2 MUSK PDGFRA PIK3CG PLCG1 PLCG2 PPP2R5D PRKCD PRKCQ PSMB2 PSMD12 PSMD7 PTGS2 RAC1 RACGAP1 RHOA RUNX2 SFRP1 TERT WNT7B
Column: 41598_2017_18757_MOESM7_ESM.xlsx-Spinal_Cord-DE_Wnt_Pathway_Members_2wpi
Caption: Supplemental Table S6

Genes (29): BIRC5 CDH8 FHL2 FRZB GNAZ GPC5 H2AX IGF1R JUN MAP3K9 MDM2 PDGFRA PIK3CG PLCG1 PLCG2 PRKCQ PRKD1 PSMD12 PTGS2 RAC1 RACGAP1 RHOA RUNX2 SFRP1 SOD2 TERT VANGL2 WNT7A WNT7B
Column: 41598_2017_18757_MOESM7_ESM.xlsx-Spinal_Cord-DE_Wnt_Pathway_Members_3wpi
Caption: Supplemental Table S6

Genes (25): BIRC5 CDH1 CDH2 CTNNB1 FHL2 FRZB H2AX H4C14 IGF1R LDLR MDM2 PCK2 PIN1 PLCG1 PLCG2 PPP2R5D PPP3R1 PRKCQ PSMD12 PSMD7 RACGAP1 RUNX2 TERT WNT7A WNT7B
Column: 41598_2017_18757_MOESM7_ESM.xlsx-Spinal_Cord-DE_Wnt_Pathway_Members_4wpi
Caption: Supplemental Table S6

Genes (15): CDH1 H2BC26 JUN LDLR MDM2 PIK3CG PLCG1 PLCG2 PRKCD PRKCQ PSMD12 PTGS2 RHOA SFRP1 TERT
Column: 41598_2017_18757_MOESM7_ESM.xlsx-Spinal_Cord-DE_Wnt_Pathway_Members_5wpi
Caption: Supplemental Table S6

Genes (17): ARRB1 CDH1 FZD2 FZD8 GNB3 GNG11 HNF4A MDM2 PCK2 PPP2R5D PRKG2 PSMD12 PTGS2 RBBP5 SERPINF1 SFRP1 TERT
Column: 41598_2017_18757_MOESM7_ESM.xlsx-Spinal_Cord-DE_Wnt_Pathway_Members_6wpi
Caption: Supplemental Table S6

Genes (29): CAT CDH1 CDH23 CDH4 FHL2 FZD3 GNAI1 GPC5 H2AX H4C14 HIPK2 IGF1R INSR JUN LDLR LGR4 MDM2 PDE6B PLCG1 PLCG2 PPP2R5D PRKCQ PRKD1 PSMB2 PSMD12 PTGS2 RAC1 RHOA TERT
Column: 41598_2017_18757_MOESM7_ESM.xlsx-Spinal_Cord-DE_Wnt_Pathway_Members_12wpi
Caption: Supplemental Table S6

Genes (17): CDH8 CSNK2A1 CTNNB1 FZD3 GPC5 H2AX H2BC26 H4C14 LRP6 MDM2 MET PSMB2 PTGS2 RAC1 RHOA SGK1 TERT
Column: 41598_2017_18757_MOESM7_ESM.xlsx-Brain-DE_Wnt_Pathway_Members_6hpi
Caption: Supplemental Table S6

Genes (39): CDH8 CLTC EIF4G1 FLNA FRZB FZD2 GNAI3 GNAT1 GNAZ GNB3 GNG11 H2AX H4C14 HNF4A IKBKB ITPR1 ITPR2 JUN LRP6 MAP1B MAP3K13 NFATC3 NRCAM PCK2 PDE6B PLCB1 PRKCQ PSMD5 PTGS2 PXN RAC1 RHOA RSPO2 SERPINF1 SFRP1 VIM WNT10A WNT7B WNT8A
Column: 41598_2017_18757_MOESM7_ESM.xlsx-Brain-DE_Wnt_Pathway_Members_1dpi
Caption: Supplemental Table S6

Genes (19): BIRC5 CDH2 CDH4 FZD3 H2AX H2BC26 H4C14 LDLR LRP6 MDM2 MET PPP2R5D PRKCD PSMA6 PSMC4 PSMD5 PTGS2 RAC1 TERT
Column: 41598_2017_18757_MOESM7_ESM.xlsx-Brain-DE_Wnt_Pathway_Members_3dpi
Caption: Supplemental Table S6

Genes (14): BIRC5 CCDC88C CDH15 CDH4 H2AX H2BC26 MDM2 PRKCD PSMA4 PSMB2 PSMD7 SERPINF1 TERT VIM
Column: 41598_2017_18757_MOESM7_ESM.xlsx-Brain-DE_Wnt_Pathway_Members_1wpi
Caption: Supplemental Table S6

Genes (8): CSNK2A1 H2AX H2BC26 IGF1R MDM2 PSMB2 PSMD7 TERT
Column: 41598_2017_18757_MOESM7_ESM.xlsx-Brain-DE_Wnt_Pathway_Members_2wpi
Caption: Supplemental Table S6

Genes (8): CDH2 GPC5 H2AX H3-3A MAP3K2 MDM2 TERT VIM
Column: 41598_2017_18757_MOESM7_ESM.xlsx-Brain-DE_Wnt_Pathway_Members_3wpi
Caption: Supplemental Table S6

Genes (18): AP2B1 AP2S1 CTNNB1 FLNA H2BC26 H3-3A H4C14 LDLR MDM2 PRKCD PSMA6 PSMC4 PSMD4 PSMD6 PSMD8 SERPINF1 TERT VIM
Column: 41598_2017_18757_MOESM7_ESM.xlsx-Brain-DE_Wnt_Pathway_Members_4wpi
Caption: Supplemental Table S6

Genes (11): CDH1 GNG2 H2BC26 H3-3A IGF1R LDLR MDM2 PRKCD REST SRY TERT
Column: 41598_2017_18757_MOESM7_ESM.xlsx-Brain-DE_Wnt_Pathway_Members_5wpi
Caption: Supplemental Table S6

Genes (31): CCDC88C CDKN1A ERBB4 FLNA FRZB GNAI1 GNAI3 GNB3 GNG11 H3-3A H4C14 HNF4A ITPR1 ITPR2 JUN MDM2 NRCAM PCK2 PDE6B PDGFRA PRKCD PRKCQ PTGS2 RAC1 RHOA RSPO2 SFRP2 TERT VIM WNT10A WNT7B
Column: 41598_2017_18757_MOESM7_ESM.xlsx-Brain-DE_Wnt_Pathway_Members_6wpi
Caption: Supplemental Table S6

Genes (17): CDH4 CDH8 FZD4 GPC5 H2AX H3-3A H4C14 LDLR LGR4 LRP6 MDM2 PPP2R5D PRKCD PSMB2 RAC1 SERPINF1 TERT
Column: 41598_2017_18757_MOESM7_ESM.xlsx-Brain-DE_Wnt_Pathway_Members_12wpi
Caption: Supplemental Table S6

Genes (59): ACAN ACOT11 AGR2 AHSA1 ANXA2 BAG2 CDK2 CELA2A CHST9 CYP7B1 DDR2 DMBT1 DPP6 DUSP4 DYRK2 EPHA7 F2RL1 FN1 GADL1 GCNT1 GRB14 GRIK2 HEPH HTR1A IGFBP3 INPP5B IQGAP1 KCNA3 MCM6 MDM2 MRPL1 MYH3 NANOS1 NCAPG2 NNMT OBSCN OPTN PGP PIK3AP1 PKIA POLR3B PRKCE PROM1 RAD54B RDX SH3BP2 SIRT4 SLC1A2 SPTBN1 STOM SYNPO2 TCOF1 TIMP3 TMED10 TNNT1 TOMM5 TOP2A TRNT1 ZNF217
Column: 41598_2017_18757_MOESM7_ESM.xlsx-GOMolecular3dpiSC-Unnamed_8
Caption: Supplemental Table S6

Genes (14): CEBPB CREB1 GATA2 GATA3 JUN JUND KLF11 KLF13 KLF4 LEF1 REL RELA RELB STAT3
Column: 41598_2017_18757_MOESM8_ESM.xlsx-Sheet1-Unnamed_2
Caption: Supplemental Table S7

Genes (168): ACOT11 ACTA1 ADAMTS17 ADAMTS19 ADAMTS3 ADAMTS9 AMOTL1 ANKEF1 ANLN ANO5 ANO6 ARHGAP18 ASTL ATP1B2 BICD2 C18orf54 C1orf53 CALML5 CAMK1G CASP3 CCDC13 CD109 CEBPA CELA2A CENPF CENPL CHST5 CIMAP2 CLN8 CNTNAP5 CPSF2 CRISPLD2 CTSL DIS3 DMBT1 DYRK2 DYRK4 E2F7 EEA1 EGR1 ESF1 ESPN EXOSC10 EXT2 F2RL1 FAS FLG2 FMN2 FN3KRP FOS FOSL2 FSCB GCC1 GIPC3 GPR149 H1-5 H3C14 H4C14 HRG HSPA14 HSPBP1 IMP4 INTS15 IPO4 IRX5 ITPRID2 JUN KIF15 KLF1 KLHL21 KRTAP4-2 KRTAP4-3 KRTAP4-7 KRTAP5-4 LDB2 LMNB1 LOXHD1 LOXL3 LOXL4 LRAT LYVE1 MAZ MC5R MSC MUC2 MUC5AC MYCN MYH9 NAGLU NDC80 NFKBIE NLRP2 NOG NTF3 NUF2 NXF1 OCSTAMP OLFM4 OPRPN OTOL1 OVCH2 PCLAF PEX5 PIGK PINX1 PKD2 PLEK2 PRDM7 PRG4 PRR21 PRSS1 PSMD12 PTGS2 PTPN1 PTPRZ1 PYGM RAB3GAP2 RAB5C RAC1 RACGAP1 REL RHOA RNF220 RPTN SAMD9L SCAPER SDS SEMA3D SLC4A4 SPC25 SPSB1 SRMS SULT1B1 SVEP1 TAAR1 TBC1D5 TFPI2 TGFBI THBS2 TIMP3 TMEM203 TMPRSS9 TOMM5 TPM1 TPM4 TRIM54 TRIM65 TRIM8 TSC22D1 TSPAN13 UBA1 USP36 VIM WDR12 WDR74 XDH XRCC2 ZAN ZBTB16 ZNF217 ZNF219 ZNF22 ZNF676 ZNFX1 ZNRF2 ZP2 ZP3 ZP4
Column: 41598_2017_18757_MOESM2_ESM.xlsx-Spinal_Cord_Newly_DE-Spinal_Cord_Newly_DE_Transcripts_6hpi
Caption: reported separately for each time point in brain and spinal cord (see Supplementary Table **S1**)  Supplementary Table S1

Genes (447): ACE ACER2 ACKR3 ACSL1 ACSS3 ACTN4 ADAM19 ADAMTS12 ADAMTS7 ADGRD2 ADM ADORA2A ADRA2A AFAP1L1 AGRN AHNAK ALDOC ALK ALKBH1 AMIGO2 ANGPT1 ANGPT2 ANKFN1 ANKRD34C ANO1 ANO4 ANO6 ANO8 APEH APOLD1 ARID1A ARRB1 ASB2 ASRGL1 ATAD2B ATF7 ATP13A4 ATP5PF ATP6V0A1 B4GALNT1 BAIAP3 BRAF BST1 C1QL1 C1QTNF3 C6orf58 C8orf74 CACNA1A CACNA1D CACNA1H CALB1 CALB2 CAPN1 CCDC170 CCDC88A CCN1 CCNA2 CCNDBP1 CD163 CD93 CDC42EP4 CDH2 CDK9 CDKL2 CDON CELA2A CELA2B CETP CFAP95 CFDP1 CGN CHAT CHKA CHN1 CHRM3 CHRNA4 CHST8 CHST9 CLIC6 CNDP2 COA8 COL11A1 COL12A1 COL14A1 COL15A1 COL17A1 COL28A1 COL2A1 COL5A1 COL6A2 COL6A3 COL7A1 COLQ CPA6 CPLX2 CPT1A CRACR2A CRIM1 CRISPLD2 CROCC CRPPA CRY1 CRYAB CRYBG2 CRYBG3 CSPG5 CTNNB1 CTSL CUZD1 CYLC2 CYP2R1 DCDC2 DCT DDIT4L DGKB DGKI DIS3 DLX1 DLX5 DMBT1 DMTF1 DNAH11 DNAH12 DNAH17 DNAH7 DNAI4 DOLK DPCD DSCAM DSPP DST DUSP10 DYRK2 EBF1 EBF2 EBI3 EDN2 EFCC1 EIF4E ENPP1 EXOSC1 EXOSC10 F2 FAAH FABP3 FANK1 FBN1 FBP1 FBP2 FBXO33 FGB FGD6 FGR FHDC1 FLNA FLNB FLNC FLVCR1 FN1 FTH1 FZD2 G6PC2 GAR1 GBP1 GCG GCLC GFM1 GJA3 GJB1 GLB1 GLB1L2 GLS2 GMPS GNB3 GNG11 GPR143 GPR26 GPR83 GRAMD2A GRID2 GRIN2B GRIN3A GRK7 GSTA1 GTPBP1 GTPBP10 GTSF1 GYS1 HEPHL1 HHIP HIGD1B HMCN1 HOMER2 HOMER3 HOXB6 HSPA14 HTR1A HTR5A HYKK ID4 IGFBP3 IPO4 IRX3 ISLR ISY1 ITGA6 ITPRIP IVL KANSL1 KCNB1 KCNF1 KCNH2 KCNK10 KCNK16 KCNQ4 KHDRBS2 KIAA0586 KIF26B KNTC1 KRT9 KRTAP10-6 LCN15 LEPR LGALS3 LONP1 LRP2 LRRC3B LRTM2 LSR LTBP2 LTC4S LYPD6 LYVE1 MALSU1 MAMDC2 MARCHF8 MATN2 MC5R MCM2 MCTP1 MEF2A MEI1 METRN MFRP MFSD1 MKX MMP14 MMP15 MRAP2 MRPL11 MRPL12 MRPL2 MTSS2 MUC4 MUC5AC MYH2 MYH7 MYL3 MYO15A MYO9A MYOM3 MYRIP MYT1L NEB NECAB1 NECTIN3 NFIA NHERF2 NKX2-1 NLRP12 NLRP3 NPFFR1 NPTX2 NR2F1 NRCAM NRP2 NTNG2 NUBP1 NXPE3 OCA2 OGFOD1 OR1M1 OR2M3 OR52D1 OSR2 PAPLN PAPPA PC PCK2 PDGFC PDS5A PDXK PDYN PENK PGD PHKB PHOX2B PHYHD1 PIPOX PKD1L2 PKD2L1 PKP1 PLCB3 PLEC PLIN3 POMC POU6F2 PPP1R14B PPP1R42 PRC1 PRIMPOL PRKG2 PRLHR PROM1 PROX1 PRSS2 PTGES3 PTH1R PTPRO PTRH2 PYGL R3HDM2 RABEPK RAC1 RARB RBCK1 RCVRN RECK RGS3 RGS9 RHBDF1 RHBDL1 RIPOR2 RLN3 RPL32 RPRM RPS27L RRH RXFP2 RXFP4 S1PR5 SCN2A SCN4A SEMA3C SERPINE3 SESTD1 SETBP1 SFRP1 SFRP2 SH3TC1 SHH SHISAL2B SI SIRT4 SIX1 SIX3 SIX6 SLC12A2 SLC15A2 SLC16A4 SLC16A7 SLC19A3 SLC22A3 SLC22A7 SLC26A5 SLC2A9 SLC33A2 SLC39A12 SLC3A1 SLC45A2 SLC45A3 SLC4A11 SLC4A4 SLC5A6 SLC6A1 SLC6A2 SLC6A6 SLCO1C1 SLCO3A1 SMG8 SNAP25 SNRPB SNTG1 SOAT2 SPAG1 SPAG16 SPINT3 SPON2 SRD5A2 ST8SIA4 STK17A STX17 STXBP5 SUPT16H SYCP3 SYT1 SYT10 SYT12 SYTL1 TADA2B TBR1 TFPI2 TGFB2 TGM2 TH THBS2 THBS3 TKFC TMEM63B TMPRSS15 TNC TNFRSF1A TNN TNNT1 TNNT3 TNR TPO TRIM54 TRIM55 TRIM8 TRMT61A TRPC3 TSPAN3 TTN TTPAL TUSC2 TWIST1 TWIST2 TYMP U2AF2 UBE2I UNC5B UNC5C URB2 USH2A VIP VWDE WASL WDFY3 WDR3 WDR76 WFIKKN2 XKR7 YEATS2 ZNF267 ZNF596 ZP4
Column: 41598_2017_18757_MOESM2_ESM.xlsx-Spinal_Cord_Newly_DE-Spinal_Cord_Newly_DE_Transcripts_1dpi
Caption: reported separately for each time point in brain and spinal cord (see Supplementary Table **S1**)  Supplementary Table S1

Genes (410): ABHD3 ACAN ACTA1 ACTR3 ACVR1 ADAMTS2 ADGRA3 ADGRF5 ADRB1 AHCYL2 ALOX5 AMPD3 AMZ2 ANKRD6 ANO5 ANO6 ANPEP ANXA7 APOB APOL3 APOLD1 ARAP2 ARAP3 ARF4 ARF6 ARPC4 ARSI ASB7 ASL ASTL ATF3 ATP12A ATP8B3 AXIN1 B3GAT2 BCAM BICD2 BRINP3 BTBD6 BTN3A3 BUB3 BYSL C1GALT1 C1QC C1QTNF9 CALR CASP3 CCDC81 CCDC88A CCN1 CCNO CCT6A CD109 CD82 CDK2AP1 CELA2A CENPE CFAP52 CFB CHDH CHST4 CHST9 CLIC6 CMPK2 CNGB1 CNTFR CNTN2 COL10A1 COL11A1 COL1A1 COL9A3 CORIN COX17 CRIM1 CTRB1 CTSL CTSZ CXCL8 CYP8B1 CYSLTR1 DALRD3 DDOST DDX18 DDX24 DDX49 DDX56 DIS3 DISP1 DISP3 DMBT1 DNAH12 DNAH3 DNASE1L3 DOCK9 DPH5 DPP6 DRG2 DST DTX3L DYNC1H1 DYRK2 DYRK4 DYSF EEPD1 EFCC1 EFHB EFNB3 EIF2S2 ENDOD1 ENPP7 EPC1 ERG28 ERICH1 ETV7 EXO1 EXOSC10 F5 F7 FAM171A1 FAM53A FARP1 FAT4 FBLN2 FCGBP FERMT2 FGD5 FGL1 FILIP1 FKBP4 FLRT3 FMNL1 FN3KRP FOXF2 FOXG1 GABBR1 GAL3ST1 GBP4 GCM2 GCNA GEMIN4 GOLT1B GPC5 GPR143 GRB10 GRB14 GRM7 GRN GTPBP1 H1-0 H4C14 HAPLN4 HELZ2 HEPH HMCN1 HRG HRNR HS3ST3A1 HSPA5 IFI27L1 IGDCC3 IGFBP3 ILF3 INHBA INHBB IPO4 IPO7 IQGAP1 ISG15 JAG2 KANK1 KCNAB1 KCNMB3 KDM3B KLB KPNA2 KRTAP10-12 KRTAP16-1 KRTAP9-1 KYNU LDLR LOXHD1 LPL LRP2 LRP8 LRRC24 LRRN1 LRTM2 LTF LYPD6 MACF1 MAL MAL2 MAN2B1 MANF MARVELD3 MBD2 MC3R MC4R MCMDC2 MDN1 METTL6 MGAT2 MMP14 MMP9 MOV10 MOXD1 MPDU1 MPHOSPH10 MSMB MUC1 MUC2 MUC4 MYG1 MYH10 MYH11 MYH2 MYH4 MYH9 MYLK MYO10 MYO16 MYO1C MYOF NANOS1 NAT10 NAT16 NECTIN3 NEFH NETO1 NEURL3 NEUROD1 NLRP3 NOM1 NPAS3 NRXN3 NTM NTNG2 NXF1 NXPE3 OAZ1 OCLN ODAD2 OLFM4 OR1M1 OR2AG1 OR52P1 OR5AC2 OR5AN1 PADI3 PAK5 PARG PARP14 PARP15 PCDH7 PCSK5 PCSK9 PDIA4 PDIA5 PEX5 PIEZO2 PIK3CG PKD1L1 PLA1A PLA2G4F PLBD1 PLCG1 PLEC PLEKHG1 PLS3 POLR2A POR POU6F2 PPP2R5D PPP3R1 PRDM7 PRKD1 PRR29 PRSS1 PRSS16 PSMB2 PSMD12 PTGER2 PTGES3 PTPRB PTTG1IP PWP1 PWP2 QRICH2 RAC1 RANGAP1 RASSF10 RBM12B RBM25 RBM46 RGS3 RHOQ RIOX2 RMP64 RNF213 ROBO3 RPL7L1 RPS20 RSL1D1 RUNX1 RXFP4 SAMD1 SAMD9 SASH1 SDC2 SDR39U1 SEC13 SEC23B SELENOP SEMA3D SEMA5A SHISA2 SHISA4 SLA2 SLC12A2 SLC1A2 SLC1A4 SLC1A5 SLC27A2 SLC2A9 SLC38A2 SLC6A14 SLC7A9 SLX9 SMARCA5 SMARCE1 SMN1 SMYD1 SNN SNTB1 SOAT1 SORL1 SRA1 STAT4 STK38L STOM STOX1 STRBP STUM STYX SUMF2 SYNE1 SYNPO2 SYT13 TEC TEP1 TERT TEX10 TEX2 TFB2M THEMIS THSD4 TIE1 TIMM10 TLR2 TMCO6 TMED10 TMED2 TMED7 TMEM181 TMEM244 TMEM68 TMEM72 TMPRSS15 TNC TNFAIP6 TNNI1 TNPO3 TOMM40 TP53RK TPO TRANK1 TRIM14 TRIM54 TRIM8 TRMT6 TTC28 TYRO3 UBE2D2 USH2A USO1 USP24 USP36 UTP15 UTP20 VAV3 VWDE WDR3 WDR43 WDR77 WDR89 WFIKKN2 WNT10A ZAN ZBED1 ZBTB42 ZC3H13 ZCCHC3 ZFAT ZMYM1 ZMYND19 ZNF16 ZNF217 ZP2 ZP3 ZP4
Column: 41598_2017_18757_MOESM2_ESM.xlsx-Spinal_Cord_Newly_DE-Spinal_Cord_Newly_DE_Transcripts_3dpi
Caption: reported separately for each time point in brain and spinal cord (see Supplementary Table **S1**)  Supplementary Table S1

Genes (222): AASS ACADVL ADAMTSL1 AGXT2 AHSA1 AK7 AK9 AKAP12 ALOX5 AMPD1 ANGPT2 ANO5 ANXA11 AP1M1 APOL3 ARHGAP24 ARHGEF3 ASB2 ASPNAT B3GAT1 BIRC5 BZW2 C1QC C3 C6orf132 C7orf57 CBFB CCDC170 CD22 CDC20 CDC42EP3 CDH23 CDKN3 CELA2A CENPE CEP250 CFAP251 CFAP58 CLN5 CRISPLD1 CSMD2 CSPG4 CTRB1 CTSL CUZD1 CYP2J2 DBNL DCTD DIS3 DNAAF6 DNAH10 DOCK1 DPEP1 DR1 DSE DTNBP1 DYNC1I2 DYRK2 DYRK4 E2F3 EDN2 EHF EIF2A EIF3J ESPL1 EXOSC10 EXT2 EYS FABP7 FANCI FBXO16 FGD3 FGD4 FGL1 FN1 GALNT18 GBP6 GCNA GCNT4 GCOM1 GJD3 GLI2 GLYAT GPR4 GPX2 GREM1 H2BC26 H3C14 HCK HCLS1 HJURP HMCN1 HRG HSD17B14 HSPBP1 IKZF4 IQGAP1 ITGA11 ITGB1 KCNJ3 KCNQ1 KIF11 KIT KNTC1 LAMB1 LAMB2 LCT LDHB LGALS12 LGALS9B LIMD2 LMNA LRPAP1 LRRC2 LRRC70 LTBP4 LYPLAL1 MARCHF4 MATN1 MSGN1 MSN MUC1 MUC2 MUC3A MUSK MYH6 MYO3B MYOM1 NECTIN1 NECTIN3 NINJ1 NLRP3 NMI NOS1 NUMA1 NXNL1 NXPE3 OBSCN ODAD3 OPTN OR56B2 PBK PEX5 PITPNB PLEC PLEKHA2 PLXNB1 PLXND1 PPA1 PRC1 PROM1 PSMD7 PTPRB PTPRJ QRICH2 RAB27B RASD2 RDX RHBDL2 RHOA RIBC1 RIIAD1 RIPK4 RNF150 RPL12 RPL18A RPL23A RPL26 RPL5 RPLP0 RPS12 RPTN RRM2 RSPH14 RSPH9 SAMD12 SAMD9 SFR1 SH3GLB1 SHMT1 SIGLEC1 SIX4 SLC17A5 SLC25A4 SLC28A3 SLC46A2 SLC4A2 SLCO1C1 SMC2 SMYD2 SNAP25 SRMS THEMIS THSD7A TIMELESS TK1 TLR6 TMEM144 TOP2A TPX2 TRAK1 TRIM14 TRIM54 TRIM65 TRIM8 TRPA1 TSPAN15 TSPAN18 TUBB2A TYMS UCHL3 UPK1B URM1 USP36 XIRP2 ZAN ZCCHC3 ZMYND10 ZNF385B ZNF704 ZP2 ZP4
Column: 41598_2017_18757_MOESM2_ESM.xlsx-Spinal_Cord_Newly_DE-Spinal_Cord_Newly_DE_Transcripts_1wpi
Caption: reported separately for each time point in brain and spinal cord (see Supplementary Table **S1**)  Supplementary Table S1

Genes (157): ABCB1 ABHD8 ACAN ACCS ACMSD ANGPT1 ANP32A APOB ASB2 ASB5 B3GNT6 BICC1 BMAL1 C1QTNF4 C1orf146 CAPN3 CARD11 CASKIN2 CCDC50 CCDC88A CCKBR CCNF CDH8 CETN3 CFAP47 CHRNA5 CLIP1 CLN8 CNIH1 COL11A1 COL12A1 COL15A1 COL22A1 COL4A6 COL6A3 CR2 CTSL DAG1 DIP2A DIS3 DIS3L2 DNAH10 DNAH12 DNAH3 DNAH5 DNAH8 DNAH9 DNMT3A DPP6 DUOXA1 ECE2 EFEMP2 ESR2 ESRRG EXOSC10 FAM13A FANCL FBN2 FHL2 FLNC FNBP1 FURIN GABRA1 GJD2 GRN HECTD1 HMCN1 HPSE HRG HTR1A IMP4 INMT ITGA1 ITIH4 JAKMIP3 KCNIP4 KCNJ12 KCNJ3 KCNN2 KIAA2012 KNTC1 KRTAP4-3 KRTAP5-11 LAMP5 LIAT1 LRFN1 LRFN5 LRRC17 LRRC8D LYG1 MACF1 MAP2K6 MEP1B MIB2 MMP2 MYH7 MYO3B NDUFB5 NEDD4L NEFL NELL1 NEURL3 NIN NOTCH3 NPBWR2 NPR3 NUCKS1 NUMA1 NXPE3 PAOX PAQR4 PCBP3 PDE11A PLOD2 PRG4 PRLHR PTPN13 PTPRZ1 PXDN RAB35 RBBP6 REXO1 RFC5 RGS12 RGS7 RHOA RPL18A RSPH6A SERINC1 SF3A2 SLC38A11 SOD2 SPEG SPTBN1 SULF2 SUSD5 TANC2 TCAF2 TDRD7 TECTA TENT5A TES TGFBI TGFBR3 TLN1 TNNC1 TPH1 USP15 VANGL2 VSNL1 VTI1A VWA3B WDR7 WNT7A WNT7B ZNF841 ZNFX1
Column: 41598_2017_18757_MOESM2_ESM.xlsx-Spinal_Cord_Newly_DE-Spinal_Cord_Newly_DE_Transcripts_3wpi
Caption: reported separately for each time point in brain and spinal cord (see Supplementary Table **S1**)  Supplementary Table S1

Genes (25): ABCA13 ANKDD1A ANKRD9 ATAD2B CLHC1 COL21A1 COL4A5 DAZ2 DUSP10 ESR1 GLIS2 KRT10 LOXHD1 MELTF MUC5AC MYLK4 NPVF TBX18 TCAIM TCHH TMPRSS15 TRIM58 TRIM8 WAS ZAN
Column: 41598_2017_18757_MOESM2_ESM.xlsx-Spinal_Cord_Newly_DE-Spinal_Cord_Newly_DE_Transcripts_5wpi
Caption: reported separately for each time point in brain and spinal cord (see Supplementary Table **S1**)  Supplementary Table S1

Genes (117): ABCC2 ABHD2 ADAM10 ADAMTSL1 ANO7 ATP2B3 BDH1 BDNF C1QC CAT CDCP1 CEP192 CLCN3 COL11A1 COL1A1 COL22A1 COL6A6 COL9A3 CYSLTR1 DAB2IP DIS3 DYRK4 ELOVL4 EPRS1 EXT2 FBLN2 FCGBP FGA GABRA1 GBP1 GDF1 GGTA1 GNAI1 GREB1L GRM4 GRM7 GTF2H2 GXYLT1 INS IPO4 ITGB6 KCNA1 KCNA4 KRT8 MAOA MFSD1 MMP21 MOSMO MPZL2 MRPS2 MRPS9 MSL2 MTTP MUC5AC NCOA3 NEB NFE2L2 NIPAL3 NNT NPR1 NTMT1 NUCLEOLIN NUP155 NXPE3 OBSCN OPRPN OR1J4 OR51E1 OSR1 OXCT1 P2RY8 P4HB PADI4 PBRM1 PDE6B PFKFB1 PGP PIEZO2 PRDM7 PRDM8 PRKD1 PRNP PRR21 PTPRG RFT1 RFTN2 RNF123 ROBO2 RPN1 SERPINB1 SGPL1 SLC15A5 SLC39A3 SLCO5A1 SMYD4 SPTBN1 SRRM1 ST3GAL2 SVEP1 SYT6 TBCB TIMMDC1 TLR3 TMEM167A TNPO3 TPO TRIM14 TRIM8 TRIO TRPT1 TUBA1A UBE2E2 VGLL4 XRN2 YRDC ZP2 ZP3
Column: 41598_2017_18757_MOESM2_ESM.xlsx-Spinal_Cord_Newly_DE-Spinal_Cord_Newly_DE_Transcripts_12wpi
Caption: reported separately for each time point in brain and spinal cord (see Supplementary Table **S1**)  Supplementary Table S1

Genes (330): ACOT11 ACOT9 ACTA1 ADAMTS2 ADAMTSL1 ADGRA3 AGAP2 AHR AKNA AMPD3 ANKEF1 ANO5 ANO6 AP1M1 APOL3 ARF4 ARHGAP35 ARID1B ARPC4 ASB7 ASL ATP1B2 ATP5PB ATP5PF ATP6V1H AUH B4GALNT1 BRINP3 BTBD6 BTN3A3 BYSL C18orf54 C1GALT1 C1QC C1QTNF3 C1orf50 C6orf132 CAMK1G CASR CCN1 CCT7 CD109 CDH8 CDK2AP1 CEBPA CELA2A CELA2B CFAP95 CHKA CHST8 CHST9 CISD1 CLCN2 CLIC6 CLSPN CNGB1 CNTFR CNTN2 CNTNAP5 COL10A1 COL11A1 COL21A1 COMMD10 COX7A2 CSN2 CTNNB1 CTRB1 CTSL CTSZ CYP7A1 CYP7B1 DDIT4L DIS3 DMBT1 DNAH11 DNAH7 DOCK9 DPH5 DRG2 DSCAM DYNC1H1 DYRK2 DYRK4 EBI3 EEA1 EFCC1 EIF2AK1 ENPP7 ERG28 ESF1 EXOSC10 EXT2 F2RL1 F5 FABP7 FAS FBLN2 FBXO33 FBXO4 FGD5 FILIP1 FLG2 FMN2 FN3KRP GBP4 GCNA GCNT2 GIPC3 GJB1 GPC5 GPR61 GRM7 GSTA1 GTPBP1 H2BC26 H4C14 HAPLN4 HEPHL1 HMCN1 HPSE HRG HRNR HSPA14 HYKK IGFBP3 INTS15 IVL KCNH5 KIF11 KIF26B KLB KLHDC2 KLHL14 KPNA2 KRTAP10-12 KRTAP10-6 KRTAP16-1 KRTAP4-2 KRTAP4-3 KRTAP4-7 KRTAP5-11 KRTAP5-4 KRTAP6-3 LAMB1 LDB2 LGTN LIMD2 LMNB1 LOXHD1 LOXL3 LRAT LRP2 LRP6 LRRC2 LTN1 LYVE1 MACF1 MALSU1 MAP1LC3B MARCHF8 MATN2 MC5R MET MGAT2 MOB1B MORF4L1 MPZL2 MRPL2 MSL2 MTPN MUC1 MUC2 MUC3A MUC5AC MUC5B MYL1 MYLK NAGLU NANOS1 NCOA3 NEB NECTIN3 NEURL3 NFKBIE NPVF NSMCE3 NTRK2 NUBP1 NXF1 NXNL1 NXPE3 OAZ1 ODAD2 OPRPN OR2AT4 OR2M3 OR5AC2 OTOL1 OVCH2 P2RY8 PAK2 PARP14 PCSK2 PCSK5 PDGFC PDS5A PEG3 PEX5 PLEC PLEK2 POMC PPL PPP1R42 PRC1 PRDM5 PRDM7 PRG4 PRR21 PRSS1 PSD PSMB2 PTGIS PTGS2 RAB3GAP2 RAC1 RADX RASD2 RBM12B RBM25 RBM4 RBM46 RGS3 RGS9 RHOA RHOB RIOX2 RLN3 RNF150 ROBO3 RPL32 RPTN SAMD9L SAMM50 SCAPER SDR39U1 SDS SEC14L2 SEMA5A SF3B6 SHISA2 SHISA4 SI SLC22A3 SLC25A4 SLC27A2 SLC38A2 SLC4A2 SLC6A14 SLC6A8 SLC7A9 SLCO5A1 SMYD4 SNAP25 SNN SNTB1 SORL1 SPAG16 SPON2 SRA1 SRMS STK35 STOM STON2 STYX SULT1B1 SYT12 TAAR1 TERT TFPI2 TGFBR1 TIE1 TIMM13 TIMP3 TKFC TMCO6 TMEM125 TMEM203 TMEM254 TMEM68 TMPRSS15 TMPRSS9 TNC TNFRSF6B TPO TRERF1 TRHR TRIB3 TRIM14 TRIM54 TRIM65 TRIM8 TRIO TSPAN13 TTPAL TUBB2A TUBGCP4 UCHL3 UCHL5 UQCC2 UQCRH URM1 USP36 VGLL4 WASL WDPCP YAF2 ZAN ZBED1 ZC3H13 ZCCHC3 ZNF135 ZNF217 ZNF219 ZNF22 ZNF676 ZNF704 ZNF841 ZP2 ZP3 ZP4
Column: 41598_2017_18757_MOESM2_ESM.xlsx-Brain_Newly_DE-Brain_Newly_DE_Transcripts_6hpi
Caption: reported separately for each time point in brain and spinal cord (see Supplementary Table **S1**)  Supplementary Table S1

Genes (538): ABCA2 ABCB11 ABCF3 ACAN ACAP3 ACE ACKR3 ACMSD ACOT7 ACSL1 ACVR2B ADAM12 ADAMTS12 ADAMTS14 ADAMTS17 ADAMTS18 ADAMTS19 ADAMTS3 ADAMTSL1 ADAMTSL3 ADAR ADGRD2 AFAP1L1 AFF3 AGRN AHNAK ALDOA ALDOC AMIGO2 AMOTL1 ANAPC15 ANGPTL1 ANK3 ANKRD34C ANO5 ANO6 ANO7 ANO8 ANP32A ANPEP ARAP2 ARAP3 ARHGAP20 ARHGEF3 ARID1A ARID1B ARPC1B ASB2 ASCC3 ATF3 ATP13A4 ATP2A1 ATP2A2 ATP2B3 ATP5PD ATP7A ATP7B B3GNT3 BAIAP3 BEST3 BHLHE40 BMAL1 BOK C1QTNF9 C1orf53 C2CD5 C3 CA12 CACNA1D CADM1 CADPS CALB1 CALB2 CALD1 CAPN2 CAPN5 CAPN9 CASP3 CASP7 CASR CAVIN2 CBX1 CCDC15 CCDC73 CCN1 CCN4 CCNA2 CCNDBP1 CCT6A CD22 CDC42EP1 CDHR2 CDKL2 CEMIP CENPE CEP112 CEP250 CEP89 CETN3 CETP CHAT CHRM3 CHRNA4 CIMAP2 CIPC CIT CLCA4 CLEC18A CLIP1 CLOCK CLSTN1 CLSTN2 CMIP CMPK2 CNGB1 CNN3 COL11A1 COL12A1 COL14A1 COL15A1 COL17A1 COL18A1 COL1A1 COL22A1 COL2A1 COL3A1 COL4A5 COL4A6 COL5A1 COL6A3 COL7A1 COL9A3 COLQ COMTD1 CPAMD8 CPLX2 CPNE4 CRIM1 CRISPLD1 CRISPLD2 CROCC CRYAB CRYBG2 CRYGS CTSA CXCL8 CYBA CYLD CYP4B1 CYSLTR1 DCDC2 DCLK3 DCT DCTD DDX43 DGKB DHX37 DIS3L2 DLX5 DMBT1 DNAH12 DPF2 DRD2 DRD4 DSE DSEL DYNC1H1 DYSF EDN2 EFCAB6 EFCC1 EFHB EFNB3 EIF4G1 ELOVL6 ENPP1 EPB41L3 EPRS1 ETS1 ETV7 EXOSC10 EXT1 EYS FABP3 FAM135A FAM47C FASN FBN2 FBP2 FCGBP FERMT2 FGF5 FGF6 FLNA FLNB FLNC FMNL2 FN1 FNDC1 FNDC3A FOS FOSL2 FTH1 FZD2 GAL3ST1 GCC1 GCN1 GCNA GFM1 GGH GJA3 GJD3 GLB1 GLS2 GLUL GNAT1 GNAT3 GNB3 GNG11 GP1BA GPER1 GPR143 GPR26 GPS2 GRAMD2A GRB10 GRB14 GREB1L GRN GSTT1 GTPBP1 GYS1 H1-5 HCN4 HDGFL3 HIBADH HIGD1B HMCN1 HOMER3 HOXB6 HRH2 HROB HSPBP1 HTRA1 IDH3A IKBKB IMPA1 IPO4 IPO7 IQCB1 IQGAP1 IRS2 IRX3 ISLR ITGA6 ITGA8 ITGB1 ITPR1 ITPR2 IVL JUN KATNBL1 KBTBD2 KCNB1 KCNE1 KCNF1 KCNJ10 KCNJ3 KCNK1 KCNK10 KCNMB4 KCNS2 KDM2A KHDRBS2 KIF13B KIF16B KIF6 KLF1 KLHL21 KLHL9 KMT2C KPNA5 KRT7 KRT8 KRT9 KYNU LCN15 LEPR LGALS9B LIAT1 LMNB2 LRAT LRP6 LRRC10 LRRC17 LRTM2 LSR LTBP2 LTC4S LUC7L3 MACF1 MAMDC2 MAP3K13 MAP4K1 MAP4K4 MB21D2 MDN1 MECP2 MFRP MFSD1 MKX MMP14 MMP16 MOXD1 MPG MRPL42 MRPS15 MUC2 MYBPC1 MYCBP2 MYH10 MYH9 MYL6 MYO10 MYO15A MYO1D MYOF MYOM2 MYOM3 MYRIP NAT2 NCBP1 NDUFA7 NEB NECAB1 NET1 NFIA NID2 NIPAL3 NKX2-1 NLGN2 NOG NPR2 NPTX2 NRCAM NSF NSMCE4A NUAK2 NUF2 NUMA1 ODAD3 OGDH OGDHL OPTN OR1J4 OR1M1 OSBPL6 P4HB PAPLN PAPPA PAPPA2 PARP1 PCK2 PCNA PDE4D PDE5A PDE6B PDE9A PDZRN4 PHKB PHOX2B PIEZO2 PIK3AP1 PKD1L2 PKD2L1 PLA2G3 PLBD1 PLD1 PLEC PMEPA1 POLR2A POLR3H POU6F2 PPAT PPP1CA PPP1R14B PRDM8 PREX2 PRKAR1A PRKAR1B PRLHR PTGER4 PTGES3 PTH1R PTPN1 PTPRB PTPRG PXDN RAB15 RAB35 RAB5C RAC1 RAD17 RANBP2 RAPGEF4 RAPH1 RASGRF2 RASSF10 RBM25 RBM26 RBMS2 RBP3 RCVRN REL RHOQ RNF123 RNF213 RORC RP1 RPRM RRH RUNX1 RXFP1 RXFP4 S1PR5 SAMD1 SCUBE1 SEMA3C SEMA3D SERPINB1 SFRP1 SHISAL2B SIX1 SIX3 SIX6 SLC12A2 SLC15A2 SLC16A4 SLC1A2 SLC1A4 SLC22A3 SLC24A1 SLC25A20 SLC35G1 SLC39A12 SLC3A1 SLC45A2 SLC45A3 SLC45A4 SLC4A11 SLC4A4 SLC5A6 SLC5A7 SLC66A1 SLC6A1 SLC7A5 SMYD1 SMYD2 SNAP25 SORBS1 SOX10 SPINT2 SPSB1 SPTBN1 SQOR SRCIN1 SRMS STAG1 STUB1 SVEP1 SYN2 SYT1 SYT13 TACR1 TAF4 TBL3 TBR1 TCAF2 TCP11 TDRD7 TEC TECTA TESPA1 TEX10 TGM1 TGM2 THBS2 THBS3 THSD4 TLR2 TM4SF1 TMEM100 TMEM63B TMEM72 TMEM74B TMPRSS15 TNC TNNT1 TNS1 TNS3 TOMM40 TPM1 TPM4 TRAPPC8 TRIM25 TRIM55 TRIM8 TRIP12 TSC22D2 TTN TUBA1A TULP4 TWIST2 UBA1 UBE2L3 UNC13C UNC5B URB2 USP54 USP9X UTP15 UTP20 VAV3 VHL VIL1 VPS13C VSNL1 WDR3 WDR36 WFIKKN2 WNK1 WNT10A ZAN ZDHHC4 ZEB2 ZFR ZNFX1 ZZEF1
Column: 41598_2017_18757_MOESM2_ESM.xlsx-Brain_Newly_DE-Brain_Newly_DE_Transcripts_1dpi
Caption: reported separately for each time point in brain and spinal cord (see Supplementary Table **S1**)  Supplementary Table S1

Genes (155): ADAMTS9 AMZ2 ANKRD9 ANO1 ANO5 ANO6 ANXA13 ARFGEF3 ARL1 ARL8A ASTL B3GNT3 BCAM BIRC5 C3 C8orf74 CALML5 CDH2 CELA2A CHDH CLIC6 CNTN4 CNTN5 COL22A1 COL6A6 COPE COX5B CYLC2 DIS3 DMBT1 DNAH10 DNAH12 DOLK DR1 DSE DSPP DTHD1 DYRK4 ERICH1 EXO1 EXOSC10 EXT1 EXT2 F2R FAM221B FAU FBXO31 FCGBP FN3KRP FTH1 G6PC2 GAL3ST1 GBP6 GCM2 GLIPR2 GPBAR1 GPR148 GRIK2 HAVCR1 HEPH HMCN1 HRG IFT57 IMP4 INCENP ISCA2 IVL JAG2 KANSL1 KCNAB1 KCNQ5 KDM5D KLF15 LCT LDLR LGTN LOXHD1 MAOA MARVELD3 MC4R MRPL21 MRPL30 MTIF3 MUC4 MYO1C MYOM2 NAT16 NAT9 NDC80 NECTIN3 NEFM NETO1 NLRP12 NTF3 NXPE3 NXPE4 OR52D1 OR52K1 OR5AN1 PARP12 PARP14 PBK PDXK PEX5 PIGG PKD2 POLR2A PPP2R5D PRADC1 PSMA6 PSMC4 PTPRB PTPRK QRICH2 RAB5IF RAPGEF4 RIPOR1 RPL18A RPLP2 RPS17 RYR2 S1PR1 SAMD9 SELENOP SHANK2 SLA2 SLC15A5 SLC22A6 SLC29A1 SLC30A10 SLC5A11 SLC5A9 SMN1 SSBP2 SSNA1 TEP1 TERT TMEM62 TNNI1 TRIM54 TRIM8 TSPAN18 TUFM USP24 USP36 USP42 VIP WIPF2 XDH ZAN ZBTB42 ZCCHC3 ZP2 ZP3 ZP4
Column: 41598_2017_18757_MOESM2_ESM.xlsx-Brain_Newly_DE-Brain_Newly_DE_Transcripts_3dpi
Caption: reported separately for each time point in brain and spinal cord (see Supplementary Table **S1**)  Supplementary Table S1

Genes (100): ADGRF5 ALOX5 AMY2A ANLN ANPEP ANXA2 APOB APOL3 ATP5PF BDKRB1 C1QC C3 CCDC88C CD109 CELA2A CELA2B CENPE CFAP74 CFP COLEC11 CSMD2 CTRB1 CTSL CUZD1 CYSLTR1 DMBT1 DNAH7 DNAJA1 DYRK2 ELP1 ENDOD1 ERH ESR1 EXOSC10 EXT2 F2RL1 FBN1 FGA FLVCR1 FN3KRP FOXL2 FSAF1 GFM1 GMFG GSTA1 HRH3 HSPA14 IL13RA1 IMP4 KASH5 KIT KRTAP10-1 KRTAP10-2 KRTAP10-6 KRTAP4-4 LGALS12 LTBP4 MANF MUC21 MUC4 MYH2 NAA50 NASP NLRP2 NLRP3 NLRP7 NXF1 NXPE3 OCLN OCSTAMP OLFM4 OR2L2 OR52P1 PFKM PIWIL1 PLEKHA2 POLR2L PRDM7 PSMA4 PSMD7 PSPH RBP1 RNF182 SH3BP2 SIGLEC1 SLC22A3 SLC2A9 SLC52A3 SLCO1C1 TDP2 TMSB10 TPRX1 TRIM54 TRIM65 TTN USO1 ZC3H13 ZP2 ZP3 ZP4
Column: 41598_2017_18757_MOESM2_ESM.xlsx-Brain_Newly_DE-Brain_Newly_DE_Transcripts_1wpi
Caption: reported separately for each time point in brain and spinal cord (see Supplementary Table **S1**)  Supplementary Table S1

Genes (44): ANGPT2 B3GAT1 CDH2 CENPO COL22A1 DIS3 DNAH12 EFHC2 EHF ENAH EXOSC10 FKBP9 FLRT2 FOXK1 GALNT2 GBP1 H3-3A HRH2 KCNJ13 KIF2A LMO7 MAP3K2 MUC2 MUC5B MYL2 NEFM NLRP3 NMUR1 PADI3 PTGER4 RERG RGMA RPS20 RPTN SAMD9L SH3GLB1 SPCS1 STUM TCHH TRAK1 TRIM11 TRIM25 UPK1B VASN
Column: 41598_2017_18757_MOESM2_ESM.xlsx-Brain_Newly_DE-Brain_Newly_DE_Transcripts_3wpi
Caption: reported separately for each time point in brain and spinal cord (see Supplementary Table **S1**)  Supplementary Table S1

Genes (139): ACADM ACSS2 AGMAT ANGPT1 ANGPT2 ANGPTL5 ANKRD39 ANO7 ANXA11 AP2B1 AP2S1 ASMTL BDH2 BST1 BZW2 C17orf67 C1QC C1QTNF5 CABCOCO1 CARD11 CBR1 CCDC152 CLDN9 CLRN3 COMMD8 CPT1A CTSL CUTC DAZ2 DIS3 DTHD1 DYNC2LI1 EIF3F ETFB ETHE1 FER FHL3 FIBCD1 GBP4 GBP6 GGH GIT2 GPX4 GXYLT1 HMCN1 HOMER2 HYPK IMP4 INMT JMJD4 KBTBD3 KCNA4 KCNJ12 KRT10 KRTAP16-1 LECT2 LGALS3 LRRC53 LTF MITD1 MMP21 MRPL55 MRPL57 MRPS2 MYH1 MYH7 NDUFA2 NEB NELFE NUP37 OBSCN OR52D1 OXSM PBK PC PDIA4 PGP PHYHD1 PIN1 PITPNC1 PLPBP PPM1K PPP2R5D PRELP PROX1 PRR29 PRSS16 PSMD4 PSMD6 PSMD8 PTPN12 PTPRK RAD54B RBM25 RECQL4 RHO RIIAD1 RPL10 RPL23A RPL24 RPLP0 RPS12 RPS3 RPS4X RPS7 RPS9 RSPH14 SCGN SFXN3 SH3GL1 SKIC8 SKIDA1 SLC35D2 SLC3A2 SLC45A2 SRD5A1 SRD5A2 SRP14 SSR2 TEKTL1 TERT THEMIS TIMM22 TIMM29 TNNC1 TNNT3 TOP3B TOX TPRX1 TRAK1 TSPAN18 TTPAL TYMP UPK3A UQCRB YBEY YWHAB ZC3H13 ZCCHC3
Column: 41598_2017_18757_MOESM2_ESM.xlsx-Brain_Newly_DE-Brain_Newly_DE_Transcripts_4wpi
Caption: reported separately for each time point in brain and spinal cord (see Supplementary Table **S1**)  Supplementary Table S1

Genes (169): ACADVL ACLY ACSL1 ACVR1 ADAMTS3 ADAP1 ADORA2A ADRB2 AKAP12 AKAP13 ALPI ANK2 ANKRD55 ARHGEF17 ASAP1 ATAD2B AVPR1B BICC1 BICDL1 BMP3 BMPER CACNA1D CACNA1H CAPN1 CAPN3 CCDC88A CDC42EP3 CDKN1A CFTR CHRM4 CLCNKA CNDP2 COL11A1 COL15A1 COL21A1 COL22A1 COL28A1 COL4A5 COL6A1 COL6A2 COL6A3 COL7A1 COL9A1 COL9A3 CRISPLD2 CRYBG3 CSPG5 CST2 CTSL DBNL DMBT1 DNAH17 DOCK1 DPEP1 DSCAML1 DST DTX3L DYRK4 EEPD1 EFCAB6 EML1 ERBB4 EXOSC10 FAM171A1 FBN2 FGB FOXG1 GALR2 GCLC GDF11 GLB1L2 GNAI1 GPD2 GPR83 GTSF1 GUCY1A2 GUCY2C HAVCR1 HTR5A IGDCC4 IGFBP7 INKA2 IPO7 ITGA1 ITGB6 ITLN1 ITPRID2 KCNK13 KRT10 LASP1 LDLRAD1 LGALS9B LMO2 LOXL3 LTBP1 MARCHF4 MEI1 MEIOB MIB2 MMP15 MOB2 MUC5AC MYH11 MYO15A MYOM2 NECTIN1 NEUROD1 NFIL3 NHERF2 NLRP3 NMI NPBWR2 NPEPPS NRBP1 NRP2 NTNG2 OGFR OGFRL1 OPN3 OR51E1 PADI4 PC PCDH7 PFKM PFKP PIEZO2 PIPOX PLEC PLXNA2 PPP6R3 PRKX PROM1 PRSS16 PTPRO PXDN RAB20 RAB27B RAB40B RDH10 RFC4 RHBDF1 RHOU RNASEH1 RUSF1 SCX SESTD1 SFRP2 SLC15A2 SLC26A2 SLX9 SMPD2 SPTBN1 SRMS STK17A STON2 STX17 SYT10 THBS1 THEMIS TMC2 TMEM144 TNFRSF11B TNN TNR TUBD1 UNC93B1 VWDE WFIKKN2 WNT7B
Column: 41598_2017_18757_MOESM2_ESM.xlsx-Brain_Newly_DE-Brain_Newly_DE_Transcripts_6wpi
Caption: reported separately for each time point in brain and spinal cord (see Supplementary Table **S1**)  Supplementary Table S1

Genes (52): ABCA13 ABRA ADAMTS9 AHSA1 APOLD1 ASB2 CABP1 CD109 CELA2A CFAP157 CYP4B1 DHFR DYRK4 EEPD1 ESPNL FAM53A FAT4 FZD4 GNPNAT1 HMCN1 HRG KLHL29 LAMA1 LRRC45 MC3R METRN MUC1 MUC4 NECTIN3 NNT NRXN3 NXPE3 OR1M1 P2RY1 PGP PKD1L1 PLEC PM20D1 PRR21 PRTG PTPRB SLC22A3 SLC6A8 ST3GAL2 TRIM14 TRIM58 TRPT1 UGT2A3 VPS13B WDR7 WDR76 ZAN
Column: 41598_2017_18757_MOESM2_ESM.xlsx-Brain_Newly_DE-Brain_Newly_DE_Transcripts_12wpi
Caption: reported separately for each time point in brain and spinal cord (see Supplementary Table **S1**)  Supplementary Table S1

Paper: PMC5768751
